Paper: PMC2867951
Gene lists read by software from the paper's tables and supplementary files (Rummagene). Names were converted to human gene symbols, whatever the organism studied; row order is not kept.

Column: 1471-2180-10-126.nxml--Gene_name
Caption: analyzed, 20 were more than two-fold upregulated (p = 0.05): CCL2, CSF2 (GM-CSF), CSF3, CXCL**1**  List of genes that are upregulated upon P. acnes infectionCCL2CSF2CSF3CXCL10IFNB1IL1AIL6IL8IRAK2IRF1JUNLTANFKB2NFKBIARELRELARIPK2TLR2TNFTICAM1
Genes (20): TLR2, REL, IRF1, JUN, CSF2, IRAK2, LTA, CCL2, TICAM1, CSF3, IL1A, CXCL8, NFKBIA, RIPK2, NFKB2, IL6, IFNB1, CXCL10, RELA, TNF
